Paper: PMC4388799
Gene lists read by software from the paper's tables and supplementary files (Rummagene). Names were converted to human gene symbols, whatever the organism studied; row order is not kept.

Column: v1.xml-Table_1-Gene
Genes (15): AKR1A1, AKR1B1, AKR1B10, AKR1B15, AKR1C1, AKR1C2, AKR1C3, AKR1C4, AKR1D1, AKR1E2, AKR7A2, AKR7A3, KCNAB1, KCNAB2, KCNAB3

Column: v1.xml-Table_2-AKR
Genes (8): AKR1B1, AKR1B10, AKR1C1, AKR1C2, AKR1C3, AKR1D1, AKR7A2, AKR7A3
